Source: Rummagene, which extracts columns of genes from supplementary tables. Genes are given as human symbols even where the study used another organism, and not in the table's order.

Genes (10): F3, F12, ATP5PF, F9, F11, F7, F5, F2, F10, F8
Column: toxics-10-00266.nxml--No; toxics-10-00266.nxml--Treatment
Caption: **Table 4**  Effects of different types of N fertilizers on H2O2 amd MDA in S. nigrum shootsCKF1F2F3F4F5F6F7F8F9F10F11F12

Paper: PMC9144175
